Paper: PMC7131892 (part 146 of 222)
Gene lists read by software from the paper's tables and supplementary files (Rummagene). Names were converted to human gene symbols, whatever the organism studied; row order is not kept.

Column: NIHMS1554664-supplement-Sup_DataSet_4.xlsx-GO_MS_FB-Unnamed_23
Genes (226): AARS1, ABCG1, ACADM, ACTN1, ADGRG1, ADNP, AKR1C4, ALKBH1, ALX4, AMN, AP3D1, APBB1IP, ASPDH, ATP2C1, ATP8B1, AXL, BAZ2A, BIRC3, BMP7, CAMK2B, CARTPT, CCAR1, CCNB1, CCR2, CCR5, CD44, CD48, CEACAM6, CEND1, CENPT, CHD4, CHSY1, CLDN18, CNR1, CNTN1, COG2, COQ8A, COX7A2, CPN1, CRH, CTNNA2, CTSK, CUL3, DBH, DCST1, DLG4, DMPK, DVL1, EARS2, EDF1, EFS, EPS15L1, EYA2, EZR, FAT2, FAT4, FCGRT, FER, FGF9, FGFR1, FGFRL1, FHL2, FLT1, FOXP1, FRMD4A, GAL3ST1, GCLM, GML, GNAS, GRB7, GSK3A, HAND2, HAP1, HDAC10, HELLS, HNF1A, HSD11B1, HSD3B1, HSPA8, IDH3B, IFNA1, IL17RC, IL6, INTU, ISOC2, ITGB3, KANK2, KCTD13, KDM2B, KHSRP, KLF9, KRT6B, LGALS9C, LLPH, LRAT, LRRK2, LTA4H, LYN, MAP2, MAP2K2, MAPK9, MAS1, MCOLN1, MMACHC, MMP13, MOS, MYO15A, NAPA, NDC1, NEK2, NKX2-1, NOP53, NOS1, NOS2, NOS3, NR1D1, NTRK1, NTSR1, NUCLEOLIN, OGDH, OR10V1, OS9, OSBPL8, OVOL1, OVOL2, P2RY6, PCM1, PCYT1A, PDE11A, PEAR1, PEPD, PIK3CD, PIK3R2, PIP5K1B, PITPNA, PKN2, PKP2, PLA2G10, PLOD1, POLI, POU2AF1, PPM1K, PRKN, PSMC5, PTK2B, PTPN22, PUM2, PYCARD, RAB11A, RAB13, RAB1A, RARG, RARS1, RASA1, RBM14, RECQL5, RNF19A, RNF4, RPA2, RTN4RL2, SAMHD1, SELENOS, SERPINE1, SFRP1, SGIP1, SLC12A1, SLC25A38, SLC2A14, SLC32A1, SLC4A4, SLC7A10, SLC7A6, SLC9A1, SLC9A4, SLCO2A1, SLCO4C1, SMAD2, SMAD7, SMARCB1, SMO, SNCB, SNRPB2, SOCS1, SOX10, SPACA4, SPATA7, SPHK2, SPTB, SQSTM1, SREBF1, SRF, STAT4, STC2, SYK, TAF6, TBX6, TCF3, TECR, TH, THY1, TICAM1, TIGAR, TMEM163, TMEM230, TNC, TNFRSF14, TOMM22, TP53BP1, TP63, TP73, TRAF2, TRIM32, TRIM37, TRIM44, TRPM5, TUT7, TXK, UBASH3A, UIMC1, UNC13A, URI1, VIM, VMP1, VPS18, VRK3, WDR5

Column: NIHMS1554664-supplement-Sup_DataSet_4.xlsx-GO_MS_FB-Unnamed_24
Genes (217): ABCA1, ABCB1, ABCD3, ACER3, ACTN1, ACTN4, ADAMTS14, ADGRE2, AFTPH, AKAP6, AP1M1, APOE, ARID1A, ATP1A2, ATP4A, ATP5F1D, AURKA, AVPR1A, B4GALNT1, B4GALT7, BAIAP2L2, BMPR1A, BUD31, CABYR, CAPN3, CASP8, CCL11, CCL7, CD200, CD3G, CD83, CDIP1, CDKN2A, CLASP1, CNGA4, CNR2, COG3, COL11A1, COL1A1, CORO1C, CPOX, CREB1, CROCC, CSNK2A1, CTBP2, CTCF, CTDNEP1, CTH, CTNNA1, CTSA, CTSS, CXCR4, CYBC1, CYP1A1, CYP4F12, DAB2IP, DARS2, DERL3, DGKA, DHX9, DLG4, DMPK, DNAJC4, DNM2, DTNBP1, DYRK1B, EGR2, EIF2AK2, EIF3L, ELMO3, ERRFI1, ETHE1, F2RL1, FABP3, FFAR2, FGF10, FGF20, FGF4, FGF8, FLT3, FOSL2, GABARAPL2, GLRX3, GPC1, GREM1, GRP, GTF2H1, HBQ1, HDAC4, HERPUD1, HIF1A, HOMER1, HSD3B2, HSP90AB1, IFI16, IFNA7, INPP5K, IQCB1, IRGM, ITGA8, ITGB2, JAK1, KAT2A, KCNC3, KCNQ2, KCTD11, LARGE1, LNPEP, LOXL1, LPIN1, LYG2, LYNX1, MAP2K3, MAPK8, MED25, MIEF1, MT3, MTFMT, MTHFD1L, MTMR14, NCF2, NF2, NSUN2, OAS1, OLFM4, OR5A1, OVOL1, OXTR, PARK7, PARVG, PCM1, PDE4A, PDSS2, PIAS2, PIK3R1, PIK3R2, PITPNB, PITPNM3, PLEKHJ1, PLG, PLPP1, POLR2I, PPP2R2A, PPT1, PRDM1, PRKAG2, PRKCQ, PRKCZ, PROP1, PTK2B, RAB11A, RAB31, RAB3A, RAB3IP, RAMP2, RASD1, RASGRP4, RBBP8, RBPJ, RDX, RELA, RHOA, RPSA, RTN4, RTN4RL2, RYR1, SCRIB, SEMA3G, SERINC3, SHH, SLC11A1, SLC27A5, SLC2A4, SLC39A14, SLC43A1, SLC7A5, SLC8B1, SLC9A1, SLCO2A1, SLCO2B1, SLCO3A1, SMO, SNAPIN, SNRNP40, SNRPA1, SNX5, SNX6, SP100, SPOCK2, SPTB, STING1, SV2A, SYNE4, TEAD2, THOC5, TMEM38A, TNFRSF11A, TNFRSF1B, TP53, TRERF1, TRIM5, TRPM7, TRPV4, TYRO3, U2AF2, UBE2D3, UBR2, WASF2, WHRN, XPO1, ZC3HAV1, ZDHHC8, ZFYVE28, ZG16, ZNF346, ZNF639, ZRANB3

Column: NIHMS1554664-supplement-Sup_DataSet_4.xlsx-GO_MS_FB-Unnamed_25
Genes (213): AIP, AKAP9, AKR1A1, AKR1B15, AKR1C1, ANXA7, AP3D1, APOC1, ARHGEF10L, ATP12A, ATP1A2, ATP6V0A1, ATP6V0A4, AUTS2, AXIN2, BIRC2, CALR, CAMK1D, CASP3, CASR, CCL2, CCL7, CCR2, CCR6, CD3D, CDC5L, CDH20, CDK14, CHAC1, CHI3L1, CHIA, CHMP2B, CHRM2, CHRM5, CLCN6, CLTC, CNOT3, COMT, COQ4, COX6A1, CPN1, CTSK, CXCR6, CYFIP2, CYP1A2, DDX59, DHPS, DSP, EFNB2, EGFR, EMC9, EPS15, ERBB3, ERCC2, EWSR1, EYA2, EZR, FBF1, FGF10, FGF22, FGF6, FGFR1, FOXC2, FTL, FURIN, GAB1, GAL3ST3, GALNT5, GCK, GGA3, GH1, GPR65, GPSM2, GTF2H1, GTF2H3, HDAC1, HDAC4, HMOX1, HNRNPU, HOXA9, HOXB13, HRG, HSD17B3, HSP90AB1, HSPA5, HYAL2, ICAM1, IFNA14, IFNA2, IFNA21, IL12A, IL13, IL27, IL2RA, ING4, JCHAIN, KCNG1, KIF5A, KIF7, KPNB1, LAMA5, LGALS9, LIMCH1, LIMK1, LPL, LRP2, LRP4, LRPAP1, LRRC4B, LRRK2, MAP3K11, MAP4, MCOLN1, MED13, MED28, METRN, MMP14, MOXD1, MPG, MUL1, MYLK2, MYO18B, MYO3A, MYOD1, NANOS2, NDUFC1, NECTIN2, NFE2L1, NFKB1, NFKB2, NKX2-6, NPEPPS, NR1H2, NRP2, NSF, NSG1, OIP5, OR51E2, OR5A2, PAPOLA, PEX5, PIAS1, PICALM, PIK3CG, PIM1, PLCG1, PLOD3, POLR2C, POP1, POPDC3, PPIL1, PPM1M, PPP2R5A, PPP3CB, PRKAA1, PRKCQ, PRKCZ, PTPRC, RAB3D, RABL2B, RAC2, RHOA, ROCK1, RPS6KB1, SAMM50, SFSWAP, SLC10A5, SLC17A7, SLC1A6, SLC22A10, SLC25A17, SLC2A10, SLC38A2, SLC4A11, SLC52A2, SLC7A11, SLCO1C1, SLCO3A1, SMARCA4, SMARCE1, SMURF1, SNU13, SOCS5, SPDL1, SPHKAP, SPP1, STC1, STK24, SVIP, SYK, SYNPR, SYT10, TAF6, TCF21, TGFB1, TIMP2, TMEM109, TMSB10, TNPO3, TOLLIP, TOR1AIP1, TRMT1L, UBE2G1, VAMP4, VPS25, VPS35, VTI1A, WIPI1, YBX3, YY1, ZC3H12A, ZMIZ2, ZNF106

Column: NIHMS1554664-supplement-Sup_DataSet_4.xlsx-GO_MS_FB-Unnamed_26
Genes (203): AARS2, ABCA1, ABCC2, ABCG2, ACVR2A, ADD2, ADRB1, AKAP5, AKAP8, AKR1C3, ANGPT2, ANGPTL3, AOC3, AP3S2, AP5S1, APLNR, ASS1, ATG5, ATP11A, ATP1B3, ATP4A, AXIN1, B4GALNT1, B4GALT1, BBOX1, BBS1, BCAS3, BCR, BDNF, BMP4, BRD8, C1QTNF4, C9, CABIN1, CAMK2B, CAPRIN2, CASP2, CASP8, CASR, CAV1, CBFB, CBL, CBY1, CCL8, CCR2, CDC42, CEACAM1, CEACAM5, CFL1, CHMP5, CHMP7, CLEC16A, CNN2, COL11A1, COQ9, COX6B1, CPXM2, CTSB, CTSK, CUL7, CYB5B, CYP4F11, DDX5, DHCR7, DMTN, DSC2, EDF1, EDNRB, EIF2B3, EIF4EBP2, EPB41L5, EREG, EXT1, FBXO31, FCRL3, FERMT2, FGF20, FGF6, FGFR1OP2, FGFR2, FSHB, FTO, GLI2, GPR88, HAVCR2, HCN4, HM13, HNRNPM, HSD3B1, IFNA13, IL15RA, INS, IPO5, ITGB3, ITLN1, KCNK6, KCNN2, KDM4C, KDM5A, KLRD1, LIMA1, LMAN1, MAP3K7, MAST4, MBOAT7, MLANA, MYD88, MYO18A, MYOC, NANS, NBN, NCOA2, NECTIN2, NFKB1, NHERF1, NNT, NRL, NRP1, NRSN2, NTN1, OGFOD1, OR5B12, PAK1, PCBP4, PCSK5, PIH1D1, PIK3C2A, PKN1, PLPP1, PLTP, POLR1A, POLR2F, POU2AF1, POU3F2, PPM1B, PPP1R13L, PTGES3, PTH, PTPN1, PTPN22, PTPRR, RAB21, RAB27B, RAB3A, RAB3B, RAB6B, RAD54L, RALB, RAPGEF1, RARA, RECK, RELA, RFC5, RNASEH2A, RNF19A, SARS2, SERINC5, SH3BP5L, SHH, SIK1, SLC12A1, SLC17A6, SLC1A5, SLC22A10, SLC22A25, SLC2A9, SLC3A1, SLC8A1, SLC8A3, SLCO1B3-SLCO1B7, SLIT2, SMAD7, SMARCD3, SMCR8, SNRPF, SNX3, SOX9, SPRY2, STARD7, STK11, SYT11, TACR3, TAL1, TBX1, TCF3, TF, TGFB2, THBS4, TMEM64, TP73, TRIOBP, TRPV1, TTBK2, U2AF2, UBLCP1, UFD1, UGDH, UGGT1, UVSSA, VTN, XCR1, XRCC3, YWHAZ

Column: NIHMS1554664-supplement-Sup_DataSet_4.xlsx-GO_MS_FB-Unnamed_27
Genes (195): ACVR1C, ADAM15, ADIPOQ, ADRA1B, AKR1B1, ALG10, AOC2, AP1M2, ARID5B, ARL1, ARPC3, ATP6V0A4, AURKA, AXIN1, B2M, BCAR1, BMF, BMP4, CARMIL2, CASQ2, CCDC6, CCN1, CCR9, CD1D, CD46, CD55, CD86, CDH23, CDKN1B, CDKN2A, CHD4, CHMP6, CHP2, CHRAC1, CHRNA3, CLASP2, CLK4, COCH, COPG2, COQ2, COX7C, CSNK1A1, CUL3, CWC15, CYCS, DNASE2, DNMT1, DNPEP, DRD3, DTD1, DTNBP1, DYNC1I1, EGFR, EIF2B3, ELOB, EPN1, ERCC2, F2R, FBXO7, FCHSD1, FDX1, FGB, FGF1, FGFR2, FLT3, FSCN1, FZD5, GAMT, GJA1, GUCA2B, HAUS2, HES5, HEY2, HM13, HP, HSD3B2, HSD3B7, HSP90AA1, ICAM5, ID1, IFNA14, IFNA17, IFNA5, IFNAR1, IFT25, IL6, INPP5A, ITGB1BP1, KARS1, KAT2B, KCNK2, KCNQ2, LAMC2, LEF1, LIME1, LIPG, LLGL2, LPAR1, MAP3K20, MAP3K7, MAPK10, MBP, MDN1, MIER2, MINK1, MTCL2, MYF5, MYLK, NAPB, NCOA1, NCOA3, NEDD4, NEDD4L, NFE2L1, NKX2-1, NOP56, NOX4, NRP1, NTN4, NUDT7, NUP133, NUS1, OR5B2, P3H2, PCDH8, PCF11, PDGFB, PDPR, PF4V1, PFN2, PHYH, PICK1, PIGU, PIN1, PITPNA, PLPP1, POLR2E, PPARG, PPARGC1A, PPT1, PRELID3B, PRKCA, PRKG2, PTGES3, RAB11A, RAB11B, RANGRF, RECQL5, RFX3, RIOK2, RUFY3, RXRA, SCN2A, SCRIB, SDHB, SEC31B, SEMA4D, SEMA5A, SKP1, SLC10A4, SLC15A3, SLC1A1, SLC22A24, SLC22A25, SLC23A2, SLC25A1, SLC25A38, SLC37A4, SLC39A9, SLC6A4, SLC6A5, SLC8A3, SMARCE1, SNTA1, SOCS1, SOCS5, SP100, SSTR4, STAM, SUGP2, TBX1, TCF3, TLR6, TPR, TRIM24, TRMT1, TSG101, TSLP, UBASH3B, UCN, UNC13D, VPS4B, WIPI1, WNT7B, ZPBP

Column: NIHMS1554664-supplement-Sup_DataSet_4.xlsx-GO_MS_FB-Unnamed_28
Genes (193): ABCC1, ABCG5, ACHE, ACKR3, ACTL6B, ACTR3, ADAMTSL2, AGO2, AKR1C1, ALKBH1, ALOX12, ANKRD27, AP3D1, APBB1IP, ARPC2, ASF1B, ATP12A, ATP1A2, ATXN1, ATXN3, AXL, BAX, BCL2L12, BCL3, BECN1, BFAR, BNIP3L, CAMK2A, CASP8, CASP9, CASR, CD1A, CDC42, CDK17, CEMIP, CHD6, CHRNB2, CLTA, CNOT2, CNTNAP1, COX6A1, CPLX2, CPN1, CRTAM, CTNNA2, CYBA, CYP26C1, DAB2IP, DDT, DDX31, DIXDC1, DLC1, DLD, DMPK, DNMT1, DSG2, DUOX1, DUS4L, EIF2AK4, ERCC2, FBP1, FBXO7, FGFR3, FKBP1B, FN1, FOLR1, FYCO1, FZD5, GAD2, GALNT1, GALNT2, GBGT1, GLI2, GLI3, GOPC, GPR35, GRHL2, GTF2H3, GYS2, HSD11B2, HSPA9, HYAL2, IFNA16, IFNA4, IL10, IL5, ITK, JADE2, KANSL3, KAT2A, KDM8, KLHL22, KPNB1, LGMN, LMF1, LOXL2, LPL, LRRK2, MAP4, MAPK1, MAPK9, MCM4, MDK, MMP3, MTFR1L, MYD88, MYL2, MYO9A, MYOCD, MYOM2, NBR1, NFKBIE, NHERF1, NLRP10, NOS3, NOXO1, NPHP1, NRG2, NSFL1C, NTSR1, OR9I1, PDE5A, PDP2, PEPD, PICALM, PIK3R3, PITX2, POLRMT, PPARD, PPIF, PRKAA1, PRKCA, PTPN1, PTPN3, PTPRC, RAC2, RAPGEF3, RARA, RBL1, RC3H1, RELA, REST, RIDA, RILPL1, RPA1, RUVBL1, RWDD1, SAMHD1, SAR1A, SCN1A, SEMA3C, SFTPC, SGCG, SIGLEC12, SLC10A6, SLC1A2, SLC22A12, SLC22A24, SLC27A1, SLC43A2, SLC67A1, SLC9A1, SMAD3, SMAD7, SMARCA4, SNRPD1, SOCS4, SPEN, SPINK1, SUN3, TALDO1, TBC1D5, TEK, TF, TFRC, TIMM9, TNPO1, TOP2A, TP63, TRAF5, TRAPPC10, TRIM62, TRIP12, TRIP6, TRPM2, TSPAN15, UQCR11, WDR48, WDR76, WNT5A, ZC3HAV1, ZFP36L1, ZFYVE26

Column: NIHMS1554664-supplement-Sup_DataSet_4.xlsx-GO_MS_FB-Unnamed_29
Genes (186): ABCC6, ACKR3, ACOT7, ADCY10, ADNP, AKR1C3, ALKBH3, ALOX5AP, ANXA1, AP1M1, AP3B1, ATAD5, ATP11B, ATP1A3, ATP8B4, AVP, BCAR1, BMAL1, C12orf57, CACNA1A, CACNG7, CAMTA2, CAPN10, CAPZB, CBL, CCR3, CD1C, CD226, CDC42, CDK1, CDK13, CELF2, CEMIP, CETP, CHGA, CLSPN, CNOT6, COG5, COX4I2, CPA4, CPS1, CRK, CSK, CTNNB1, CYP11B2, CYP26A1, DLG1, DLST, DMPK, DPYSL3, EDAR, EGF, EMC2, EPM2A, ERCC2, FBL, FGF23, FGF4, FOXP1, GARS1, GGT7, GLI2, GTF2H1, GTSE1, HAND2, HAUS4, HAUS6, HERPUD1, HTR6, ID1, IFNA8, IFNAR2, IFNK, IGHMBP2, IKZF1, IL12A, IL12RB2, IL13, IL1RAP, INPP5A, INS, ITGB1, ITGB5, ITPR2, KCNH4, KIF3C, KLF4, LOXL4, LRP2, LRRK1, MACF1, MAP2K4, MAPK1, MCUR1, MEGF8, MIOX, MYL12B, MYL2, MYO9A, NDEL1, NFATC1, NFKB2, NHERF1, NPC1, NR5A2, NSF, NUP133, OGFOD2, OR9G4, PAK1, PCDHB2, PCGF1, PDE6H, PEX5, PFN1, PIAS2, PJA2, PLCB1, POLE4, POLR2F, POLR2I, PPARGC1A, PPIL2, PPM1E, PPT1, PRKAA1, PRKACA, PSMC5, PTGIS, PTPN21, RAB38, RAD51C, RARA, RBPJ, REST, RFC3, RHOA, RIPK2, RNF168, RNF6, RORB, ROS1, RUVBL2, SCAP, SDC4, SEL1L, SEMA3E, SERPINA12, SHANK2, SHC1, SLC1A2, SLC22A12, SLC22A6, SLC25A15, SLC38A1, SLC3A2, SLC43A1, SLC51A, SMARCA4, SOS1, SREBF2, SRRM2, SSH3, ST6GAL2, SUN1, SYNE2, SYS1, TCF7, TCIRG1, TEAD2, THBS4, TIE1, TLCD3B, TLR6, TRPA1, TSPAN17, TUBG2, UIMC1, UNC13C, USP34, VDR, VIL1, WIPF1, WNK1, XRCC3, ZGPAT

Column: NIHMS1554664-supplement-Sup_DataSet_4.xlsx-GO_MS_FB-Unnamed_30
Genes (184): ABL2, ACTB, ACTN2, ADAMTS3, AKAIN1, AKR1B10, ANKRD17, AP3S2, APOB, ARAP3, ARHGDIA, ATP8A1, AVP, BCL3, C1QBP, CAPG, CAT, CBLC, CCNB1, CCR4, CD1B, CD46, CDC40, CDC45, CEP43, CHFR, CHTF18, CLU, COG1, COX11, COX4I1, COX7A2, CREM, CTDSP2, CUL5, CYBA, DECR1, DNASE2, DNMT3B, DR1, DYNLL1, E2F3, EBF4, ELSPBP1, ENPEP, ERCC5, ERCC8, ESRRG, EZH2, FANCL, FAP, FER, FGF21, FGF4, FGFR2, FKBP8, FOXP2, GCH1, GDI2, GGT5, GNAO1, GRINA, GTF2H1, GTF2H3, HAX1, HCN3, HDAC3, HGD, HIPK2, HTRA2, ID2, IFNGR2, IL1B, IL4R, IP6K2, ITGA6, ITGAE, ITGB1, KAT2A, KCNH1, KCNN4, KDM3A, KIF5B, LPCAT2, LPL, MACF1, MALL, MBP, MICALL1, MMP9, MSTN, MYL12B, NEDD4L, NEFH, NLGN1, NOD2, NOX4, NR1H2, OR5AR1, OXT, OXTR, PCDH12, PCDHB3, PCNT, PDE4D, PEX13, PFN2, PIK3CA, PIK3CB, PKIA, PLXNA1, POFUT2, POGLUT1, POLR3H, POMGNT2, PRKAA1, PRKCB, PSEN1, PTEN, PTGES3L-AARSD1, PTPN12, PTPN18, PTPN6, RANBP1, RAP1A, RAP1GAP, RASA1, RB1CC1, RBFOX2, RDH5, RFTN2, RIOX2, RNF112, RPL22, RPS6KA2, RPS6KB1, RTN2, RUNX1T1, SCARB1, SCD, SCN1B, SERINC1, SERINC2, SFTPB, SHH, SIX4, SLAMF1, SLC11A2, SLC22A6, SLC2A3, SLC38A7, SLC6A20, SLC9A1, SLC9A2, SLCO6A1, SLIT2, SLN, SMARCA4, SMARCD2, SRD5A1, SREBF1, STARD5, STN1, SYK, TCF4, TEK, TEP1, TGFB1, TGFBR3, TJP1, TLR4, TNK2, TP53, TWF2, TWIST2, TXK, UBA5, UCN, UCP1, UTS2, WLS, WNT11, YARS1, YBX1

Column: NIHMS1554664-supplement-Sup_DataSet_4.xlsx-GO_MS_FB-Unnamed_31
Genes (177): ABCC1, ACER2, ACKR1, ACO1, ACTB, ADH4, ADM, ANAPC4, ANGPT4, ANK3, AOC2, APOA5, ARID3A, ATP5F1B, ATP6V1F, AVPR1A, AZIN2, BAZ2A, BRK1, CALU, CAV1, CCR2, CD1E, CD46, CD59, CD79A, CDC6, CHFR, CNDP2, CNGA3, CNOT2, CNTNAP2, CRABP2, CRH, CSNK2A1, CTDNEP1, CTNNA1, CTSA, CUBN, CXCR5, CYBA, CYP2D6, DDIT4, DPEP3, EGFR, ELAVL1, ELN, ENPP3, EYA1, FGF10, FGF9, FGFR1, FHL2, FYB1, GALNT2, GBE1, GCLM, GGA3, GHRHR, GNAS, GNPNAT1, GPD2, GRIK4, GSK3A, GTF2H1, GTF2H3, HAND1, HAPLN2, HDAC3, HDAC5, HEY2, HIF1A, HIPK2, HSP90AB1, HSPE1, ICAM1, IFT74, IL18, JUP, KDM2A, KDM3A, KHDRBS2, LDLRAP1, LLGL1, LRP6, MC4R, MCOLN3, METTL21C, MIF, MMP14, NAT10, NCOA1, NDEL1, NEDD4, NEDD4L, NIN, NOX4, NRG4, NSF, NUP133, OR5AP2, OSM, OTUB1, P2RY1, PAK1, PCDHB5, PDE8A, PICALM, PIK3C2B, PIK3CA, PLCG1, PLRG1, POLE2, POLR1B, PPARG, PPP1R12A, PRDX6, PRKACA, PRL, PSMC6, PSME3, PTK2B, PTPN1, RAB11A, RAB33B, RAN, RAP1GAP, RAPGEF3, RASGRP1, RECQL5, RET, RGS2, RHOA, RND2, RNF146, ROCK2, SEPSECS, SERINC5, SETX, SLC1A3, SLC25A12, SLC2A9, SLC30A1, SLC37A4, SLC51B, SLC6A19, SLCO6A1, SMARCA4, SMARCD3, SMOX, SNX6, SOD1, SPTB, SREBF2, SUMO1, SUN1, SUPT7L, TACR1, TBL2, TBX5, TCF7, TF, TLR2, TLR3, TMEM38B, TMEM67, TRIM16, TRIM32, TRIP6, TXNRD1, UBE3D, UGT3A1, UTP6, UTS2R, VAT1, WBP2, XPA

Column: NIHMS1554664-supplement-Sup_DataSet_4.xlsx-GO_MS_FB-Unnamed_32
Genes (175): ADCY10, ADCYAP1, ADD1, ADH5, ADM, ADNP, ADNP2, AHNAK, AKAP6, AKR1C4, ALKBH8, ANAPC4, APOA4, ARHGEF1, ART1, ATG5, ATXN3, AUTS2, BTC, C4BPA, CAPRIN2, CASR, CCR5, CD27, CDK14, CDK5, CDK5R1, CDK7, CDS2, CGAS, CHCHD5, CHMP4B, CNBD2, COX6A1, CPSF6, CPT1A, CSF2RB, CTSS, CXCR4, DHX8, DIXDC1, DMGDH, DNAJC28, DNM2, DNTT, DUSP26, EFNB2, ELN, ELP4, EPS15, ESR1, FBXW11, FGF10, FGF22, FLT1, GADD45A, GAR1, GPR137B, GRAMD4, GRM1, GSK3B, GSS, GTF2H3, HACD1, HAP1, HARS2, HHEX, HIF1A, ICAM3, INO80, INPP5K, ITGA6, ITGB3, KANSL1, KCNK16, KDM4D, KIF3B, KL, KRT8, LCK, LEP, LIF, LIPA, LRP6, MAP2K5, MAP3K20, MAPK3, MARK2, MEN1, MIOX, MPPE1, MSH2, MSS51, MTHFS, MYH14, MYOCD, NAPRT, NCKAP1, NDUFS7, NEDD4L, NFATC1, NFE2L1, NFE2L2, NPEPPS, NUS1, OR8J1, PARK7, PCDHB6, PKN2, PLK1, POMC, POU4F3, PPP2R2C, PPP3CB, PRF1, PRKAA1, PRKAG2, PRKCZ, PRNP, PRPF8, PRSS8, PTHLH, PTPRC, PTPRJ, QKI, RAB11FIP2, RABGEF1, RAC1, RCC2, RGS2, RGS4, RPE65, RPS19, RSAD2, RTL10, RXRA, S100A8, S1PR1, SEMA5B, SEPTIN7, SERPINE2, SEZ6L2, SFPQ, SLC15A3, SLC17A7, SLC1A4, SLC36A4, SLC6A5, SLC7A8, SLCO1B3-SLCO1B7, SMARCAL1, SMG6, SNX9, SOX4, SPON2, SPTLC1, STAT3, STUB1, SUMF1, SUN2, SYT1, TAF12, TCP1, TMEM33, TOP2A, TP73, TUBA1A, UBE2B, UBE2V2, VPS11, VPS4B, WDR1, WIPF3, YWHAE, ZEB2

Column: NIHMS1554664-supplement-Sup_DataSet_4.xlsx-GO_MS_FB-Unnamed_33
Genes (172): ACO2, ADCYAP1, AKR1C1, ALDH3A2, ALKBH2, AMBRA1, AP1G1, APOC3, ARHGEF5, ARRB2, ASAP3, ATP11A, BRIP1, CAMK2B, CAND1, CARD14, CAV3, CDC42, CDK5R1, CFL1, CHD4, CHMP4B, CILK1, CLK2, CNIH2, CNTNAP4, COPB2, CORO1A, CPSF1, CRTC1, CST3, CTDP1, CTSB, CUL1, CUX2, CYBA, DAB2IP, DDX21, DMAP1, DOCK7, DPYSL3, DROSHA, EHD1, EIF2AK1, ENY2, ESR1, EXT2, EXTL2, EZR, FABP2, FAT1, FCER1G, FCN2, FEZF2, FGF9, FGFBP1, FGFR1, FHOD1, FPGS, FUS, GIPC1, GJA1, GNG8, GRB2, GSTP1, GTF2H1, GTSE1, HCN1, HDAC1, HPN, HRC, HSD17B12, IL17RC, ITCH, JMJD6, KCNJ5, KCNK6, KCNN2, KCNN3, KCNQ1, KDM5B, KLB, KRT15, LAMP3, LDLRAP1, LLGL1, LOXL2, MAP3K10, MARK3, MDM2, MIEF2, MSH2, MYLK, MYO3B, NBN, NCF2, NCKAP1L, NCOA1, NDEL1, NEDD4, NEFH, NF2, NR5A2, OR5B3, PANK2, PCDHB15, PGA3, PI3, PIF1, PLD1, POLR2C, PPP1CB, PRKAG3, PRKAR1A, QPRT, RANGRF, RBL1, RDX, RGS2, RHOJ, RNPEPL1, ROCK1, RPAP2, RPL18, RPL32, RTN4R, SART3, SERINC4, SFTPD, SGCA, SGPL1, SHC1, SIL1, SIRT1, SLC1A6, SLC43A2, SLCO1B3-SLCO1B7, SMAD7, SNCA, SNRPE, SUN5, SYT17, TARS1, TCIRG1, TCOF1, TCTN2, TF, TGFB1I1, TGFB2, TGFBR1, TMED2, TMEM64, TNFRSF6B, TNNI3K, TOP2A, TRIM25, TRIM28, TRIM56, TRIM6, TWNK, USP14, VASP, VAV3, WAC, WFS1, WNT1, WNT7A, XPO1, YARS2, ZBTB17, ZEB1, ZFYVE28

Column: NIHMS1554664-supplement-Sup_DataSet_4.xlsx-GO_MS_FB-Unnamed_34
Genes (165): ACADVL, ACSBG1, ACTN1, ACVR1B, ADCY5, ADIPOQ, AKR1A1, AKR1C4, ALKBH1, ALOX12, AP3S1, APOA2, APOA5, APP, ARFGEF2, ARHGAP28, ARID1A, ASCL1, ASF1A, ATIC, ATP2B4, BMERB1, BNIP1, CAPG, CBLB, CCN2, CD80, CDC5L, CDK1, CEP76, CNGB3, CNN2, CNTN2, CNTNAP2, COG8, COMT, CORO1A, COX7A2, COX7C, CPB2, CPO, CREB1, CRH, CYP3A4, DAO, DDX17, DLG1, DNM1, EPC1, EPHA2, ERBB4, ESR1, ESRP2, FBLN1, FDX1, FGD3, FGF5, FLT1, FOXF1, GLB1, GMNN, GNB1, GRIP1, GSDME, GTF2H3, GYS1, HCLS1, HCN2, HSP90AB1, IFT27, IGHMBP2, IL22RA2, INPP5K, INS, ITGB1BP1, KCNAB2, KCNH2, KCNJ8, KCNK2, KCNQ1, KIF11, KLF4, LIMA1, LMOD3, LRP2, MACF1, MAML1, MAP1LC3A, MAP2K4, MAP3K7, MAPK3, MAPK8, MBD3, MGAT5, MKNK1, MMP10, MYO1E, NECAP1, NHERF1, NRG1, NUP37, OR10W1, P3H1, PABPC1, PALS1, PASK, PCDH17, PDCD4, PDE4D, PFDN5, PGM5, PHF2, PI4K2A, PIN1, PITPNM1, PLAGL1, PLCG1, PLET1, PMP2, POLI, POMT1, PPM1M, PPP2R2A, RAB11A, RAD1, RAD51C, RARS1, RC3H2, RDX, RGS4, RNF2, RNF31, RRP9, S100A12, S100A9, SIGLEC15, SIRT1, SLC11A2, SLC1A5, SLC26A3, SLC36A3, SLC3A2, SLC8B1, SLPI, SNX10, SPRY1, SPTB, SPTBN5, SRD5A1, SRF, SSH1, TAF1L, TEC, THBS1, TNPO1, TP53, TRIM29, TRMT10A, TRPV2, UBE2E3, USP33, VPS35, VPS39, WAPL, YOD1

Column: NIHMS1554664-supplement-Sup_DataSet_4.xlsx-GO_MS_FB-Unnamed_35
Genes (164): ACADM, ACAT1, ACP5, ADRB1, AGBL3, AKR1C2, ALB, ALDH9A1, ALX1, AOX1, AP3M1, APOA4, APOD, ARG1, ATP2C2, ATP5F1B, ATP6V0A4, BAIAP2, BCAR1, C1QTNF12, CACNG1, CASQ2, CBFA2T3, CCL22, CDC42EP1, CDC50A, CHD6, CMTM1, CNP, COG6, COL17A1, CPSF6, CTNNB1, CTTN, CYP27B1, DAZAP1, DHPS, DMC1, DONSON, DSP, EGFR, EXOC5, FDXR, FERMT2, FGF20, FGFR4, FOXC1, GALNT14, GCDH, GCKR, GLI2, GRTP1, GTSE1, HES5, HIF1A, HIPK3, HSP90AA1, HTR6, IFIT5, IFNB1, IL7R, INSIG1, INTS13, IQCB1, IQGAP1, KCNK10, KDM3B, KDM4E, KLK6, KPNA1, MAPK3, MXI1, MYH2, MZF1, NDFIP2, NDUFB3, NEDD4, NLRP12, NNT, NPAS4, NPTN, NR2E1, NRDC, NTRK3, NUP155, OPRK1, OR5M3, ORMDL3, PAICS, PARD6A, PCDHB8, PELI3, PGA5, PGAM5, PIF1, PIK3C2G, PKD2, PKP2, PLAU, PLN, PLSCR4, POLR2C, PRIMPOL, PRKD1, PRMT2, PTPN23, PXN, RAB25, RAB27A, RAB6C, RAMP3, RAPGEF3, RBFOX2, RECQL5, RFC3, RIT2, RNF32, RNF8, S100A8, S1PR1, SCYL1, SEMA5A, SEMG2, SERINC2, SERPINA10, SFRP1, SHH, SIRT1, SIRT6, SLC1A1, SLC36A2, SLK, SMARCD3, SOCS5, SOD1, SORBS1, SPCS1, SRC, SYK, TAF12, TBX15, TBX20, TCF21, TDG, TEC, TEPSIN, TF, TFCP2L1, THBS1, THOC5, TIAM1, TMEM43, TOX3, TP63, TRAP1, TRIM21, TRPM4, TRPS1, TXNDC9, UNKL, WFS1, XDH, ZEB1, ZNF639

Column: NIHMS1554664-supplement-Sup_DataSet_4.xlsx-GO_MS_FB-Unnamed_36
Genes (162): ABCC3, ADD2, ADORA1, AFM, AJAP1, AKAP5, AP3S1, APOC3, ARCN1, ATF2, ATG5, ATP6V0E1, AUP1, B3GALNT2, BAIAP2, BCAS3, BGLAP, CALCRL, CCL17, CCN1, CCNT2, CD300A, CDC42EP1, CDC73, CDK2, CENPF, CEP83, CHMP6, CIITA, CLEC18B, CLN3, COX11, COX4I2, COX6A1, CPB1, CPSF1, CRAT, CRH, CUX1, CX3CR1, CXCR4, CXCR6, DEFB126, DYRK1B, EEF1A1, EGFR, EP300, EP400, EPHA5, EPPIN-WFDC6, ERCC2, ESRP1, EYA1, FA2H, FBH1, FGF21, FGF4, FGF6, FGF7, FKBP1B, FOXC1, FOXH1, FRMPD1, GAL3ST3, GALK1, GFI1, GH1, GLI2, GPER1, GTF2F1, HDAC7, HIF1A, HLCS, HOXA1, HSP90AA1, HSPA2, IL12RB1, IPO11, KCNH2, KCNN4, KIF13A, LANCL1, LRP1, LRP2, LRP5, MAPK3, MEGF8, MYH8, NCBP2, NCOA3, NDUFA8, NPR3, NT5C2, NUBP1, OR5J2, P4HA1, PALM, PCDHB14, PDCL3, PDE2A, PDPK1, PEX13, PHYKPL, PKN2, PLD2, PLOD2, POU4F3, PPP2R3C, PPP2R5D, PRDM14, PRKCQ, PRKN, PTGES3, PTPN3, PTPRC, RAB15, RAC1, RDH16, REST, RPAP1, RTN4, SENP1, SHH, SLC10A5, SLC25A2, SLC25A36, SLC6A19, SLC6A9, SLC9A1, SMARCB1, SNRNP200, SPTBN4, SRF, SSRP1, STBD1, STING1, STK10, STRIP2, TAF12, TAF1B, TBX1, TEAD2, TESC, TGFBR2, TH, THOC1, THY1, TLE2, TNNI3K, TONSL, TP53, TRAF6, TRIM37, TRIP11, TRPV5, TSLP, UBXN2A, UTS2, WRN, XRN1, YEATS4, ZBED3

Column: NIHMS1554664-supplement-Sup_DataSet_4.xlsx-GO_MS_FB-Unnamed_37
Genes (157): A1CF, ABCA1, ACACB, ADRA1A, ALDH5A1, ALKBH7, ANGPT2, ANKRD23, AP1B1, AP1M1, AP2A2, AP3M2, APOB, AREG, ARPC1B, ATP1A1, ATP6V1A, B3GNT5, BCL10, BLNK, BLOC1S3, BMAL1, BMP7, BRD4, CACNG7, CANX, CCNH, CCP110, CDC42, CDH23, CDK13, CDKN1A, CHD4, CHRAC1, CKAP5, CLASP1, CLNS1A, COA6, COX4I1, COX6B1, DARS1, DDB2, DDX17, E2F1, ELL2, ELN, ENO3, EPHA4, ETFA, ETHE1, EZR, FN1, FOLR1, FOXO1, FSCN1, GAREM1, GRB2, GREM1, GRM2, GSK3B, HCLS1, HDAC1, HDGF, HIF1A, HOXB5, HSP90AA1, IFT52, IL18, ITGB3, KCNA7, KEAP1, KIF5A, KRT5, LARGE2, LEMD3, LEP, LILRB4, LPCAT3, LRRK2, MAG, MARCHF9, MASP1, MERTK, MMP14, MYBL2, MYBPC3, MYH9, MYLK, NECTIN2, NF1, NOL3, NOS1, NSD1, NUP98, OPRM1, OR5AN1, OXER1, OXTR, P2RY12, PCDHB12, PDE4B, PDGFB, PHACTR4, PI4KB, PITX2, PKP2, PLA2G3, PMEPA1, POGLUT1, POLR2I, PPARA, PPP1R3C, PPP3CA, PRKAR2A, PTDSS1, PTPN1, PXN, RAPGEF3, RASGRF1, RBM22, RBPMS2, REST, RFC4, RHOA, RHOH, RNF4, RPA2, RPS3, RTN4, SCP2, SEMA3C, SFRP1, SH3GL1, SIX1, SLC36A1, SLC7A6, SLC8A2, SLCO1B3-SLCO1B7, SLPI, SMG7, SOS1, STEAP4, STING1, SUN1, TAF1L, TAF4, TAF6, TIGAR, TMPRSS6, TTBK2, TTK, TYW5, UBE2O, VAC14, WDPCP, XCR1, XPO1

Column: NIHMS1554664-supplement-Sup_DataSet_4.xlsx-GO_MS_FB-Unnamed_38
Genes (155): AAMP, ACER2, ACOT13, ACSM1, AGGF1, AGRP, AHR, AIMP1, AP2A1, AP3M1, APOA1, ASB1, ASIC2, ASIP, ATG5, ATP1A1, ATP1A3, BANF1, BLOC1S1, BPIFA2, BRIP1, CACNA1H, CAMK2B, CASQ1, CASQ2, CCR9, CCT8, CD84, CDH15, CDK5, CDK7, CEACAM6, CELSR1, CEMIP2, CEP152, CHKB, CNIH1, CNR1, COIL, COL11A1, COX7A2, COX7C, CPA5, CREB1, CSF2RB, CYP3A5, DGKD, DHCR7, DIAPH1, DOC2A, DOCK9, DTL, DYNC1H1, EEF1D, EGF, EIF4E, ENY2, ERBB2, ESYT2, EZR, FARSB, FBF1, FBXO31, FES, FGF21, FGF6, FGFR3, FGFR4, FURIN, FXYD3, GART, GLT8D2, GNAI2, GPLD1, GRIK2, GTF2F1, GYG1, HAMP, HAPLN1, IFNE, IL12RB1, KCNJ2, KDM4B, KIF3B, KLF5, KLHL20, KLRC2, LGALS9, LIMA1, MAP3K7, MAST2, MAVS, MCOLN2, MDH2, MT3, NCOA1, NRP1, OR6B3, PDCD4, PDE6G, PDHX, PDPK1, PHLDB2, PIP5K1A, POLR2I, POPDC1, PRKACA, PRKCB, PRKCZ, PRMT5, PRND, PRTN3, PSEN1, RAD1, RBPJ, RIT2, RNF152, ROBO1, RPA2, S100A9, SCGB1A1, SCGB2A1, SFPQ, SH3BGRL3, SLC10A1, SLC1A2, SLC36A4, SLC7A10, SLC7A5, SLC9A1, SLC9A2, SMYD2, SOCS4, SOX4, SPTBN5, SRC, SRI, STK25, SYNJ2, TBX1, TDP2, TEAD2, TRIP4, TRPM4, UNC5B, VAPB, VAV3, WDR1, WIPF1, WNT5A, WRN, XXYLT1, YBX1, ZNF638, ZP2

Column: NIHMS1554664-supplement-Sup_DataSet_4.xlsx-GO_MS_FB-Unnamed_39
Genes (155): ABHD12, ABHD4, ABLIM1, ADAM8, AFG1L, AIPL1, AIRE, AKAP1, AKAP9, AKT1, ALDH7A1, APBB1, ARAP1, ARHGEF10, ARIH2, ASPM, ATF6, ATP10B, ATP2B4, AURKA, AXIN1, B4GALNT2, BAX, CACNB1, CAMSAP3, CDC73, CDK1, CDK5R2, CHFR, CHST4, CLU, CNOT1, COL1A1, COQ10B, COX7A2L, CPA3, CREB3L1, CTDNEP1, CTNNB1, DCLRE1B, DOCK3, DOCK4, DPYSL2, DSCC1, DYNC1H1, EBF4, EFNA2, EFNB2, EIF4A2, EIF4G1, ENPP1, EPHA4, ERRFI1, FABP1, FABP4, FAM20C, FBXL2, FGF8, FGFR1, FGFR1OP2, FGFR4, FKBP1B, FSTL4, FTL, FYB1, FZD5, GNB1, GNB1L, GPR35, GSK3B, HAX1, HDLBP, HELLS, HEY1, HMGCR, HPN, HSD11B2, IFNA10, IFT38, IL13, IL18, IL3, KCNH4, KCNN1, LGR5, MARS1, MAVS, MED25, MEF2D, MMP1, NCKAP1, NDEL1, NDRG4, NECTIN2, NEDD4, NFAT5, NKD2, NNT, NODAL, NR1D1, NTN4, OGG1, OR10Q1, PABPC1, PER2, PIK3R1, PLD1, PLOD3, PLRG1, POGLUT3, POLR1F, POR, PPM1F, PRKACA, PRKG1, PRNP, PTPRJ, RAB11A, RAC1, RBL2, RDX, RIT2, ROCK1, SART3, SERINC4, SETX, SFTPD, SIAH3, SLC18A3, SLC27A6, SLC34A1, SLC67A1, SMARCA4, SNRPB2, SPG21, SRC, SRD5A1, TACR1, TAF5L, TCF15, TGFB1, TLE4, TMEM65, TNFRSF10A, TP53BP2, TSFM, TSPAN4, UQCR11, VAV1, VTI1B, WARS2, WASF3, ZFP36L2, ZGPAT, ZMYND8

Column: NIHMS1554664-supplement-Sup_DataSet_4.xlsx-GO_MS_FB-Unnamed_40
Genes (156): ACTN2, ACVR1, ADPRHL1, ALB, ANKLE2, ANXA7, AP3B2, APCS, APOA1, ART5, ASPHD2, ATM, ATP4A, ATP6V0E1, ATP6V1B1, AURKA, AUTS2, AXL, BABAM1, BCL10, BCL2L11, BMERB1, BTBD8, CAMK2D, CARD9, CCL2, CCNH, CCR3, CCZ1, CD209, CD40, CDC14A, CDC20, CDC42, CENPL, CEP290, CFHR5, CHRNB4, CLEC3B, CLK4, COL13A1, COX5B, CTCF, CTNNB1, CTSH, CYP2R1, DARS2, DLL1, DNAH3, DNAJC6, DNAJC9, DOP1B, DPM3, DSC2, DYRK2, EGFR, ELOVL4, EPC2, ERAP2, ERBB4, FBXO45, FERMT2, FGFR2, FOXC1, GATA3, GGT6, GMEB2, GRIK2, GTF2F1, IL6R, INS, IPPK, KAT5, KCNJ5, LHX3, LILRA2, LIMCH1, LPL, LYZ, MAST4, MAX, MPL, MSTO1, MTPN, MYH10, MYO1G, NBN, NDUFA10, NECTIN2, NHERF1, NPC2, NSF, NUDT16, NUP62, OR5AK2, OR5AR1, OSBPL8, PARVB, PCGF6, PDE2A, PER2, PHYH, PIK3C3, PIK3CD, POLD2, POLD4, POLE4, PRDM15, PTGES2, RAB3C, RAB7A, RAPGEF4, RBM7, RCL1, REST, RHAG, RHOA, RNF126, RNF6, RPL23, SEC23A, SEMA3A, SEMA4G, SERINC3, SH3BP1, SHH, SLC2A1, SLC36A3, SLC7A6, SLC9A1, SLFN11, SMARCAL1, SMO, SPR, SPTLC2, STC1, STRADB, STX3, TBX5, TBXAS1, TESC, TGFB1, THG1L, THY1, TLR3, TNNI3, TRIM37, TRIOBP, TRIP4, TYK2, UBE2N, WNK1, XAB2, XBP1, ZFYVE27, ZNF385B

Column: NIHMS1554664-supplement-Sup_DataSet_4.xlsx-GO_MS_FB-Unnamed_41
Genes (147): ABCC11, ABI1, ACADL, ACIN1, AGBL2, AGT, AKR1A1, AKR1C3, ANXA1, AP1G2, APAF1, AQP9, ATF4, ATG5, ATOX1, ATP2C2, ATP5PB, ATP6V0D1, ATP6V1A, ATXN1, AXL, AZIN2, BAX, BBOX1, BRAT1, BUD31, CALR, CAMK2G, CAPZB, CAV3, CCR4, CCT7, CDC42, CDK5R1, CEACAM5, CHRNA4, CLSPN, COX4I2, CYP2C18, DCLRE1B, DCTN1, DMAP1, DNAJC5, DNTT, DSC3, EDF1, ELL3, ERCC5, ESR1, EVI5, FABP5, FGF8, FGFR1, FOXF1, FRY, G6PC1, GATM, GCG, GML, GSK3B, HAMP, HNRNPU, HPN, HRC, HSD3B7, HSPD1, IFNA2, IL6, ITPR2, KAT2A, KAT7, KIR2DL3, LPIN2, MAP3K11, MCOLN1, MMP14, MRNIP, MTX2, MUL1, NPC2, NUP50, OBSL1, OR5M8, P2RY1, PARP10, PEF1, PI4K2A, PIF1, PIK3R1, PKD2, PLEK2, POSTN, PPARGC1A, PPM1N, PRKAR1B, PRLR, PRMT1, PRRT2, PTPN1, RAB6B, RAB7A, RASGRP1, RPAIN, RPL31, S100A9, SAFB2, SEMA3C, SFRP1, SFRP2, SGIP1, SGK1, SH3GL1, SHANK3, SLC22A2, SLC36A2, SLC9A5, SLK, SPG11, SPRED1, STBD1, STXBP2, SUCLA2, SYNJ1, SYNJ2, TAF12, TBX1, TCF21, TGFBR3, TH, TMEM38B, TOP2A, TRIM44, TRMT10C, TRMT1L, TRPC7, TTN, UBE2Q1, UGT3A2, UNC13D, UQCRB, VAMP5, VPS18, WFS1, WNK1, XAB2, ZFP36L2, ZNF146

Column: NIHMS1554664-supplement-Sup_DataSet_4.xlsx-GO_MS_FB-Unnamed_42
Genes (147): ABCA7, ACTC1, ACTL6A, ACTN1, ACTR2, ADRA1A, AGT, ALOX12, ANPEP, ANXA1, AP5B1, ARHGEF10, ATF4, ATP6V0B, ATP8A1, AVP, BLOC1S6, BRAT1, CACNA1H, CARNS1, CBL, CCNT1, CD79A, CDC50A, CDC5L, CELSR1, CEP43, CLTA, CMTM6, CNGA1, CNTNAP2, CORO1A, COX4I1, CRABP1, CTNNA2, CTNNB1, DAAM2, DENND1A, DLD, DMTN, DNAJB2, DOT1L, DRD4, DSC1, DYNLL2, DYRK1A, EEF1A1, EFNA2, EGLN3, ELOVL3, EPOR, FBXO32, FES, FGF18, FGF20, FUT7, G3BP1, GALNT3, GDPD3, GGA1, GLI2, GLS, GRIK5, GRM5, GUCY1B1, HEPHL1, HIF1AN, HOXA9, HSP90AB1, IFNA1, IFNA21, IKBKB, IL5, ILK, INPP5K, INSIG1, JHY, JPH2, JUP, KBTBD8, KCNJ2, KCNK16, KDM4C, KIF6, LAMP3, LIMK1, MAG, MAPK6, MDH1B, MLLT1, MMP9, MRTFB, MTHFD1L, MTPAP, NAA60, NEBL, NPPA, NR2C1, NRIP1, NT5C3A, NUP188, OR8D4, PAK1, PARP14, PDLIM1, PLXNC1, POU3F2, PREX1, PSMC5, PTPRH, PUS1, RAB13, RAD18, RAD51B, RAN, RBBP8, RHOA, RNF112, RPL29, RSPO1, SCYL1, SELENOS, SETD7, SHOC2, SIPA1L1, SLC3A1, SLC6A9, SLC9A2, SNRPA, SYTL3, TAF4, TAF5L, TAL1, TBXAS1, TECTA, TGFB3, TJP1, TLR3, TOMM40, TRPM4, TRPS1, TYRO3, UBE2E2, UBR5, XDH, XPO1, ZRANB3

Column: NIHMS1554664-supplement-Sup_DataSet_4.xlsx-GO_MS_FB-Unnamed_43
Genes (145): AARS2, ACSL3, AKR1C1, ANKRD1, AOC2, ARFGEF1, ARID5A, AURKA, BAG4, BHLHE41, BPTF, CAMSAP3, CAV1, CCL2, CDC42, CDC7, CDK7, CDKN1B, CDO1, CEACAM1, CGB2, CHD1, CHORDC1, CLASP1, CMTM6, COX7A2L, CTCF, CX3CR1, DDT, DMTN, DPEP2, E2F8, EFR3B, ELOF1, ELSPBP1, EPHA10, ERMN, EZR, FARSA, FBXO45, FGF17, FSCN3, FZR1, GATA2, GATA3, GNB5, HAUS3, HLTF, HOXD3, HSD17B11, HSP90AB1, IDH1, IFNA5, IFNA7, IFNAR2-IL10RB, IGFBP7, ITPR1, KANSL2, KCNJ5, KCNK15, KCNK6, KCNT1, KHDRBS1, KLC3, LGALS9, LIAS, LIMS2, LIN7B, MARCHF1, MDK, MDM2, MED13, MEFV, MEIS3, MS4A2, MT1X, MYH7B, MYL3, MYLK, NACA, NCKAP1, NDUFS2, NOL11, NPPB, NUGGC, OLFM2, OR8H1, PARP15, PARVA, PCDH8, PER2, PGAP1, PMS2, PPP2CA, PRIMPOL, PRKN, PSMB6, PTDSS2, PTGES3, PTPRC, RBFOX1, RELN, RHOA, RREB1, RSPO3, RTN4IP1, RYBP, SC5D, SCN4B, SEC23B, SEZ6L2, SGPL1, SLC17A5, SLC25A12, SLC25A38, SLC31A1, SLC35B1, SLC35B3, SLC52A1, SLC6A17, SMAD7, SMARCB1, SMPD3, SMUG1, STC1, STK11, STX3, TAF1L, TAF8, TBC1D16, TCF7, TERF2IP, TESK2, TF, TGFBR1, TNNT3, TNPO1, TRIM28, TRIOBP, UBE2K, UXS1, VAV1, VMA22, WDR91, WNT4
